Paper: PMC8771838
Source: Rummagene, which extracts columns of genes from supplementary tables. Genes are given as human symbols even where the study used another organism, and not in the table's order.

Column: ijbsv18p1065.nxml--Unnamed_0
Caption: line(s) of endometrium, their effects on biological behaviors and associations with E2 in Table **1**  Altered Ca2+ channels/pumps and their functions in endometrial cellsE2 stimulationVGCCCACNA1GCACNA2D3TRPTRPV2TRPV4TRPV6TRPM4TRPA1Pump(s)NCKX3
Genes (9): TRPM4, CACNA1G, TRPV6, TYRP1, TRPA1, TRPV4, SLC24A3, CACNA2D3, TRPV2
